Paper: PMC7108731
Source: Rummagene, which extracts columns of genes from supplementary tables. Genes are given as human symbols even where the study used another organism, and not in the table's order.

Column: pgen.1008605.s015.xlsx-Supp_Table_12-Supplementary_Table_12_Gene_sets_used_for_enrichment_of_genes_near_GWAS_signals_analyses
Caption: **S12 Table**  Gene sets used for enrichment of genes near GWAS signals analyses.(XLSX)  Click here for additional data file
Genes (82): FAM13A ANGPTL4 MYL2 APOA1 UBASH3B ANGPTL8 ILRUN APOB ABCA8 LCAT MVK HNF4A OR4C46 LRP1 PGS1 ZNF648 RMI2 TRIB1 GPAM APOA5 HAS1 LILRA3 IKZF1 LIPC PPP1R3B SNX13 PDE3A MADD DAGLB TMEM176A VEGFA KLF14 FTO MC4R COPB1 GALNT2 PABPC4 ARL15 ANGPTL1 SIK3 FADS1 MSL2 ACAD11 CPS1 SLC39A8 PEPD SEMA3C CMIP CITED2 TRPS1 SETD2 IRS1 TTC39B STAB1 SBNO1 ABCA1 PLTP SCARB1 LRP4 RBM5 KAT5 GSK3B LPL APOC3 CD300LG ZNF664 LACTB ATG7 MLXIPL COBLL1 HECTD4 APOE LIPG RSPO3 UBE2L3 PRKAG3 ALDH1A2 STARD3 CD36 LPA CETP ADH5

Column: pgen.1008605.s015.xlsx-Supp_Table_12-Unnamed_1
Caption: **S12 Table**  Gene sets used for enrichment of genes near GWAS signals analyses.(XLSX)  Click here for additional data file
Genes (42): PDE3A FADS1 MVK COBLL1 SBNO1 MYL2 KAT5 MADD ADH5 CMIP PGS1 STARD3 GPAM CITED2 OR4C46 LACTB SEMA3C HAS1 LRP4 UBASH3B TMEM176A COPB1 SLC39A8 ALDH1A2 RSPO3 TRPS1 PEPD SETD2 SNX13 GSK3B CPS1 ATG7 DAGLB ANGPTL1 ZNF648 MC4R ACAD11 IKZF1 RBM5 MLXIPL STAB1 FAM13A

Column: pgen.1008605.s015.xlsx-Supp_Table_12-Unnamed_2
Caption: **S12 Table**  Gene sets used for enrichment of genes near GWAS signals analyses.(XLSX)  Click here for additional data file
Genes (61): PLEC CYP7A1 CSNK1G3 CMTM6 ANGPTL3 LRPAP1 FAM117B ACAD11 APOE CILP2 FN1 PCSK9 SMARCA4 ABO CETP PPP1R3B SORT1 GPAM FRK APOA1 HPR PPARG BRAP APOB HNF1A OSBPL7 NPC1L1 IRF2BP2 DNAH11 BRCA2 TIMD4 MYLIP ST3GAL4 LDLRAP1 LPA TOP1 LDLR SOX17 HFE PFAS DLG4 ZNF274 PPARA MTMR3 NCAN VLDLR GATA6 SNX5 ABCG8 APOC1 TRIB1 CELSR2 ABCG5 SPTLC3 HMGCR MTARC1 HLA-C EHBP1 INSIG2 MTHFD2L MAFB

Column: pgen.1008605.s015.xlsx-Supp_Table_12-Unnamed_3
Caption: **S12 Table**  Gene sets used for enrichment of genes near GWAS signals analyses.(XLSX)  Click here for additional data file
Genes (79): PPARG NCAN ABCA1 ANGPTL3 APOE SOX17 MAFB NPC1L1 HNF1A NAT2 HBS1L FN1 LIPG RAF1 LDLR CYP7A1 IRF2BP2 SAMM50 PCSK9 PPP1R3B ADAMTS3 CILP2 RAB3GAP1 ABO TIMD4 CMTM6 ILRUN APOB CELSR2 UBASH3B ASAP3 MACO1 LDLRAP1 KCNK17 DOCK7 LPA SORT1 SNX5 TTC39B APOA1 ABCG8 INSIG2 LRPAP1 ABCB11 MTARC1 GPAM ERGIC3 MAMSTR DLG4 GPR146 EVI5 CETP LIPC DNAH11 FRK PLEC TOP1 ABCG5 PPARA HMGCR VLDLR HPR OSBPL7 ST3GAL4 PHLDB1 HFE BRAP TRPS1 SPTY2D1 GCKR MYLIP HLA-C TRIB1 FAM117B UGT1A1 PXK HNF4A MTHFD2L CSNK1G3

Column: pgen.1008605.s015.xlsx-Supp_Table_12-Unnamed_4
Caption: **S12 Table**  Gene sets used for enrichment of genes near GWAS signals analyses.(XLSX)  Click here for additional data file
Genes (61): PDXDC1 LPL MLXIPL CYP26A1 LRPAP1 MET DNAH17 FADS1 MAP3K1 RSPO3 ALDH2 LRP1 TIMD4 CCR6 NAT2 LMBRD1 COBLL1 ERGIC3 DOCK7 ZNF664 ANGPTL3 CETP APOA1 MAU2 PLA2G6 ANGPTL4 TYW1B APOB APOA5 AKR1C4 MPP3 IRS1 FRMD5 VEGFA AFF1 GPR85 GCKR TP53BP1 MSL2 CTF1 ADGRB3 CEP68 SIK3 PROX1 PLTP APOC1 LIPC JMJD1C PINX1 CILP2 PEPD KLHL8 CITED2 APOE TM4SF5 GALNT2 TRIB1 CAPN3 LPA INSR FTO

Column: pgen.1008605.s015.xlsx-Supp_Table_12-Unnamed_5
Caption: **S12 Table**  Gene sets used for enrichment of genes near GWAS signals analyses.(XLSX)  Click here for additional data file
Genes (40): LPL APOA1 LIPG LIPC LILRA3 ANGPTL4 TRIB1 UBE2L3 LRP1 FTO LPA APOC3 ZNF664 CD36 APOB SCARB1 PABPC4 MSL2 KLF14 HECTD4 CETP IRS1 LCAT RMI2 CD300LG TTC39B PRKAG3 ANGPTL8 APOE ABCA1 HNF4A ABCA8 PPP1R3B ILRUN PLTP GALNT2 ARL15 SIK3 VEGFA APOA5

Column: pgen.1008605.s005.xlsx-Supp_Table_2-Unnamed_1
Caption: **S2**  Gene-trait associations with p< 5x10-3 in discovery stage (LoF, N = 3,741), and their corresponding association results in validation (N = 3,401) and combined meta-analysis (N = 7,142).(XLSX)  Click here for additional data file
Genes (587): LBP TNS2 DRAXIN ADAM2 PLEKHG2 EPB41L4A PPIP5K2 TCTN1 PKD2L2 HEATR6 ZIM3 CASP4 ADCK2 DDX11 CFAP44 RBL2 TCHP AKR1C4 GNPTG ZNF844 KCNAB1 TRMU AGER SLC6A9 ZNF100 SYNE1 CEACAM8 PIGG LRIG3 HYAL4 LENG1 PIEZO2 NAXD CCDC142 NRP1 TRIM5 SORCS2 NPC1L1 PSG9 FOLR3 RP1L1 ATG16L2 GEMIN5 N4BP2L2 MYH13 AASS CPNE9 ZNF347 UGP2 ECT2L VPS41 PDE2A PKLR PAH PTPRM PRPS1L1 PCDHA2 CCDC18 TRMT61B ESYT1 AK9 PCSK4 CRB1 PJVK VWA7 OGDHL KANK4 ASCL3 CCDC86 NBPF3 PXDNL MYOM2 CDKL2 SPHK1 PLEKHG7 PLA2G4D XRCC4 CCDC28A ANO2 CACNA2D4 SLC27A6 BMP1 GP2 MYO7A SLC13A2 TXNRD2 ECI1 ABHD16B GLS2 DENND4C AP5M1 ABLIM1 DUSP15 C12orf56 ZNF469 DCAF13 POLR3A BNIP1 UACA PIF1 MCF2L SPHK2 SIRT5 CPA6 NEDD4 RBM12B ZNF793 ANKZF1 GCNT4 AKAP3 SH3RF2 SLC22A1 CRYZ C1orf116 SPEF2 NBAS AGL FSIP2 QPCTL SLC1A1 NGLY1 OLFML2B GFPT2 EPN3 PRPSAP1 SAXO1 PTCHD3 TRIM34 L1TD1 MUC6 LRRC53 RANBP17 NRSN1 DOCK5 MTHFSD C15orf40 CLEC4C D2HGDH MMP10 MMP27 POMT1 SIGLEC9 MYBPH TMPRSS5 COL24A1 MAMDC4 C18orf54 RPE NLRX1 PADI1 PLCE1 PSMB9 AAAS BCAS1 ALDH3A2 TIMD4 GALNS ASGR1 CCDC150 SPAG16 MIPOL1 PTAFR SLX4 CPXM1 CYP2J2 MYO19 SERPINA9 LAMA5 FAM20A PCNT ARMC12 CRNKL1 ADAMTS12 MYO1H DCLRE1A FSIP1 CSHL1 ARHGEF38 ERICH6 ACOT12 EPOR FOXR1 ANO5 FAXDC2 EFHB UPB1 WDR46 DNAH8 CFAP46 IL22RA2 TULP3 FOCAD MCOLN3 HABP2 CNGA1 DNAH17 FCHSD1 AMPD1 ABCC4 SPATA7 ZNF662 SOAT2 DRC1 GUCA1C FASTKD3 CLEC12A SFXN3 SCN11A PCNX2 FILIP1 PNLDC1 CASP10 PUM3 MUC19 TRPV1 MFRP FMO3 CLYBL COX18 C1orf159 SLC35A5 CPNE7 PIK3C2G NT5DC4 OR2J3 TTC3 TMEM67 HSPG2 NLRP8 FCGBP CDCA2 USP44 BCS1L DNASE1L2 NEIL1 FANK1 ENPEP ZNF556 APOL4 CRBN SGK1 UBA7 TMEM244 ZNF560 CLTCL1 CAMKK1 FASTKD1 ERVMER34-1 FCRL6 ARID3C FYRD1 BLTP2 TBC1D32 WNT10A KRTAP29-1 PLA2G4E CEMIP CEP112 CABYR BTN3A3 OR5AK2 SCUBE2 MYO15A LIPM TXNRD3 LDHAL6A GAS2L2 NRN1L MUC2 PCDHGA5 ADGRF1 TPM2 CAPN3 CFAP96 THBS4 EML2 LRRK1 ADAM29 PIDD1 FRMPD1 MIB2 PTPN7 RMND5B HEATR4 NUDT9 WDR49 PCBD1 OR1B1 LRIT1 RAPGEF3 NUP210 LRRC27 HMCN2 MAPK11 ABI3BP EPS8L2 INPP5F STARD9 TPP1 C8B DDX51 SEPTIN10 HERC6 MRPL39 CHPF2 SERPINI2 SPO11 TRPM1 ACAD9 AIFM3 AGR3 FAM111B LRRC23 PPP2R1B MORN3 LIMK2 CCDC146 EDDM3B ELP2 TDRD6 FAM227B SLC34A3 PIEZO1 SPARCL1 STK36 PRKDC METTL17 DPRX SLC15A1 ZNHIT1 FLG2 COL4A3 FAN1 ZP1 LPA HHLA2 IQCE CDHR3 CTNNA3 RIBC2 C1orf216 PTPN22 TEX26 GALNT14 ELP3 GALNT9 B4GALNT3 ATP13A5 THUMPD3 FHOD1 TDP1 KLKB1 UTS2 KDM4C GRK4 EOGT MYH7 C1orf141 MEAK7 MAN2A2 TXLNB SCIN OR10R2 TPO STAC2 DUOX1 INPP5B CNGA3 LMO7 CLCA4 QRICH2 ANGEL1 PHTF1 MATN2 APOC3 ZNF616 GTF2H3 SIRPG EIF4E3 TTC38 ZNF714 NUP210L DCLRE1C PCDHGB3 CEP63 SNUPN TFR2 ANKRD26 TMEM144 SEMA5B ALDH3A1 KATNIP ARMH3 DDX60L VWA5A CHTF18 UGT1A7 ATM AFAP1 PLB1 PKD2L1 PARVA SMC4 P2RX6 UQCRC2 PRSS12 HYLS1 ZNF77 GSDME APLF BCHE ZNF823 OXGR1 OR14K1 BPIFA1 EPHA1 LARP1 ERCC2 KIRREL2 NXPE2 IFNK FAM81B DHX16 ACSM4 PTPRQ GRAMD2B PHETA2 NDUFV3 EFCAB3 FYB2 MAST4 TRPM7 RPGRIP1L NHERF4 KLHL33 TTC39B FCRL3 GJB7 GRAMD1C SLC7A13 POSTN SAMD9L FHAD1 LRRC42 SH3BP4 PPM1M STRC APOB WDR47 DRC8 IGSF22 BLTP3A WDR25 TTC21A P2RX7 MLYCD GPR151 PIGN IFT74 ENTREP3 H6PD REXO2 DNASE1 ZNF582 GNAT3 CD5L GANC ZNF544 MINDY1 PDE3B KRT26 MAP10 OR7G3 MYADML2 GEN1 ACSM6 WDSUB1 IL17RB GLB1L3 CPQ RHOBTB3 DENND6B EFCAB5 WWC2 CYP4F12 TRPM4 TICRR ORC1 H4C5 ADGRD2 ATP2A3 OLFM4 SP100 CCDC198 CLHC1 ARSK GJA10 MYH8 INHBE SPAG1 NPHS1 PDIA2 FAM217A ZGRF1 ISX GHRHR GALM MROH8 LRRC56 STARD6 CCDC63 ACSM3 HPS5 DQX1 DNAJC28 SETD4 GBP7 FBN3 SKIC3 CERS4 ALS2CL SAMD3 SUSD4 STPG3 ALK COL14A1 ELOVL2 FBF1 OCM UGT2A2 ZNF506 GPR179 CACNA1S AFG2A DDX52 PHLDB3 ICAM3 FCRL4 SPATA31H1 NEBL FCN3 ZBTB17 RSPH3 ALPK3 DDX60 GUF1 MPHOSPH9 SEC14L4 POR ZYG11A MLH3 CCDC57 ZNF212 IMPG1 CSPP1 GGCX IDUA OR5AC2 ITIH2 GORAB CAPN10 GARIN4 CR1 USP6 PLOD3 PSRC1 ACOX2 TMEM161A DNAH10 THNSL1 MASTL COL7A1 TYR FAM149B1 LDLR OR6C70 XIRP1 PPEF2 ZCWPW2 VWA3A MGAM SERINC4 TTC23 PRR30 STKLD1 CSMD1 UBE3B

Column: pgen.1008605.s020.xlsx-Supp_Table_17-Unnamed_3
Caption: **S17 Table**  Gene set variants DP.(XLSX)  Click here for additional data file
Genes (7): DLAT PDP2 DLD PDK1 PDHX PDHA2 PDPR

Column: pgen.1008605.s018.xlsx-Supp_Table_15-Supplementary_Table_15_Detailed_results_for_gene_sets_with_enriched_rare_variation_in_tails_of_lipoprotein_traits
Caption: Methods, Table 2, **S15 Table**  Detailed results for gene sets with enriched rare variation in tails of lipoprotein traits.(XLSX)  Click here for additional data file
Genes (13): APOB GCG LIPG APC CYP19A1 AGL NOS3 NPHS2 APOA1 CETP NPHS1 ABCG1 APOE

Column: pgen.1008605.s008.xlsx-Supp_Table_5-Supplementary_Table_5_Variants_tested_in_significant_gene-based_results
Caption: S2 and S3 Tables and **S5 Table**  Variants tested in significant gene-based results.(XLSX)  Click here for additional data file
Genes (12): ACSL1 B4GALNT3 LIPC MYCN APOC3 SCARB1 PAH FBXO36 PCSK9 APOB ALDH1L1 HAL

Column: pgen.1008605.s004.xlsx-Supp_Table_1-Unnamed_1
Caption: **S1 Table**  Single point association analyses results.(XLSX)  Click here for additional data file
Genes (28): HAL LPL APOB APOA5 ANGPTL4 CETP FADS3 SLC16A10 APOE RAB3IL1 NECTIN2 GLS2 KANK2 LDLR KLKB1 GCKR BCAM FADS2 PCIF1 PCSK9 ABCA1 CEACAM19 CPS1 ELOVL2 APOC3 DOCK7 LPA PLTP
